Paper: PMC4803817
Source: Rummagene, which extracts columns of genes from supplementary tables. Genes are given as human symbols even where the study used another organism, and not in the table's order.

Column: 10689_2015_Article_9859.nxml--Gene
Genes (6): COL7A1 EVX2 ITIH1 MYD88 PMS1 PRKAR2A
